Paper: PMC11529241
Source: Rummagene, which extracts columns of genes from supplementary tables. Genes are given as human symbols even where the study used another organism, and not in the table's order.

Column: 12887_2024_Article_5182.nxml-Table_2-Marker; 12887_2024_Article_5182.nxml-Table_3-Correlations; 12887_2024_Article_5182.nxml-Table_4-Correlations
Genes (7): CRP, CXCL8, IL10, IL1B, IL6, TGFB1, TNF
